Paper: PMC11069310
Source: Rummagene, which extracts columns of genes from supplementary tables. Genes are given as human symbols even where the study used another organism, and not in the table's order.

Column: Table1.XLSX-Table_S6-Unnamed_11
Genes (8): CLU DNAJC1 HTT MAD1L1 NLGN1 PTK2B SETD1A SPI1

Column: Table1.XLSX-Table_S9-Supplementary_Table_9_Alzheimer_s_disease_genome-wide_significant_genes_based_on_MAGMA_analysis_between_Alzheimer_s_disease_and_frailty_index; Table1.XLSX-Table_S9-Unnamed_7
Genes (37): ABCA7 AGBL2 AP4M1 ARHGAP45 BIN1 C1QTNF4 CASS4 CD2AP CD33 CLU CNN2 CR1 CRHR1 EPHA1 FERMT2 FNBP4 HBEGF ISYNA1 KANSL1 MAPT MS4A2 MS4A3 MS4A4A MS4A4E MS4A6A MS4A6E NUP160 PICALM PSMC3 SLC24A4 SLC39A13 SORL1 SPI1 SPPL2C STH TREM2 ZKSCAN1

Column: Table1.XLSX-Table_S10-Supplementary_Table_10_Frailty_index_genome-wide_significant_genes_based_on_MAGMA_analysis_between_Alzheimer_s_disease_and_frailty_index; Table1.XLSX-Table_S10-Unnamed_7
Genes (43): AMT APEH BSN C17orf107 CAMKV CDHR4 CISD2 CRLF3 DAG1 EYS FHIP2B FOXP2 GPX1 GRIA1 HTT IP6K1 LAMB2 LANCL1 LEO1 MON1A MSL2 MST1 MST1R NCAM1 NICN1 NUDT18 PABPC4 RBM5 RBM6 RGS12 RHOA RNF123 SCAI SDK1 SP4 STAG1 TCTA TMOD2 TMOD3 TRAIP TTC12 UBA7 UBE2D3

Column: Table1.XLSX-Table_S11-Supplementary_Table_11_Alzheimer_s_disease_genome-wide_significant_genes_based_on_MAGMA_analysis_between_Alzheimer_s_disease_and_frailty_phenotype; Table1.XLSX-Table_S11-Unnamed_7
Genes (40): ABCA7 ADAM10 AGBL2 AP4M1 ARHGAP45 BIN1 C1QTNF4 CASS4 CD2AP CD33 CELF1 CLU CNN2 CR1 CRHR1 EPHA1 FERMT2 FNBP4 HBEGF ISYNA1 KANSL1 MAPT MS4A2 MS4A3 MS4A4A MS4A4E MS4A6A MS4A6E MTCH2 NDUFS3 NUP160 PICALM PSMC3 SLC24A4 SLC39A13 SORL1 SPI1 SPPL2C STH ZKSCAN1

Column: Table1.XLSX-Table_S12-Supplementary_Table_12_Frailty_phenotype_genome-wide_significant_genes_based_on_MAGMA_analysis_between_Alzheimer_s_disease_and_frailty_phenotype; Table1.XLSX-Table_S12-Unnamed_7
Genes (85): ADCY3 ADD1 ADGRB2 AFF3 AMIGO3 APOBR ARPC5L ATP2A1 ATXN2L BCL11A BPTF BSN CCDC71 CD19 CDHR4 CIMIP7 CLEC18A CLN3 COMMD4 CRADD CTNND1 DALRD3 DCAF7 DCC DNAH9 DNAJC1 DPYSL5 EDEM3 FTO GOLGA1 GPR139 GRIA1 GRK4 HELZ2 HGFAC HTT IHO1 IL27 IP6K1 IPO9 KCNK3 LAMB2 LAT MAD1L1 MAML3 MAP3K3 MED19 MED27 MLLT10 MST1 NFATC2IP NICN1 NOP14 NPC1 NPIPB6 NRXN1 POU6F2 QRICH1 RABEP2 RGS12 RHOA RMC1 RPL35 SCAI SELENOH SGF29 SH2B1 SHISA4 SHTN1 SLC35F6 SLC75A1 SPNS1 SULT1A1 SULT1A2 TCTA TGFA TMX2 TRAIP TSEN15 TUFM UBA7 VKORC1 WDR38 WWP2 ZDHHC5

Column: Table1.XLSX-Table_S13-Supplementary_Table_13_Shared_genes_reaching_genome-wide_significance_for_Alzheimer_s_disease_and_frailty_index
Genes (17): ABCA7 ARHGAP45 C17orf107 CD33 CLU CRHR1 EYS HBEGF KANSL1 LAMB2 MAPT PICALM RGS12 SPPL2C STH UBE2D3 ZKSCAN1

Column: Table1.XLSX-Table_S14-Supplementary_Table_14_Shared_genes_reaching_genome-wide_significance_for_Alzheimer_s_disease_and_frailty_phenotype
Genes (41): ADAM10 AGBL2 ATP2A1 ATXN2L BCL11A C1QTNF4 CD19 CD33 CELF1 CRHR1 CTNND1 DNAH9 EPHA1 FNBP4 GPR139 HBEGF HGFAC IHO1 KANSL1 LAMB2 LAT MAD1L1 MAPT MED27 MS4A3 MTCH2 NDUFS3 NFATC2IP NUP160 PICALM PSMC3 QRICH1 RGS12 SH2B1 SLC39A13 SLC75A1 SPI1 SPNS1 SPPL2C STH VKORC1

Column: Table1.XLSX-Table_S15-Supplementary_Table_15_Alzheimer_s_disease_and_frailty_index_shared_genes_reaching_genome-wide_significance_in_the_FCP_analysis
Genes (766): AARD ABCA1 ABCA7 ABCB9 ABCC12 ABCE1 ABLIM3 ACAT1 ACOT13 ACOT7 ACTN4 ACVR2B ACVRL1 ADAD1 ADAM22 ADAM29 ADAMTS19 ADAMTS4 ADCY9 ADGRB1 ADGRF4 AGMAT AGT AJAP1 AKT3 ALG3 AMBRA1 AMFR AMH AMHR2 AMIGO2 ANAPC4 ANK3 ANKHD1 ANKHD1-EIF4EBP3 ANKRD13B ANKRD52 ANKRD63 ANKS3 ANPEP ANTXR2 AP1G1 APH1B APOA1 APOA5 APOBEC3A APOC3 APP ARC AREL1 ARFGAP2 ARFGEF1 ARHGAP1 ARHGAP15 ARHGAP26 ARHGAP27 ARHGAP31 ARHGAP45 ARIH2 ARL17A ARL17B ARMC7 ARMS2 ARNT2 ASB1 ASNS ASPHD1 ATF3 ATG13 ATG4D ATP2A1 ATP5MGL ATPAF2 AVIL AXIN1 AXIN2 B3GLCT B4GALT4 BACH2 BAZ2B BBLN BBS2 BBX BCKDK BLTP3A BOP1 BRIX1 BTBD18 C16orf78 C17orf107 C17orf58 C1orf185 C2orf69 C3orf62 C4orf46 CA1 CA7 CALB2 CAMK2G CAMK2N2 CAMSAP2 CAMTA2 CARD9 CARF CASP9 CCDC13 CCDC136 CCDC169 CCDC181 CCDC191 CCDC81 CCDC83 CCDC92B CCNY CD164 CD19 CD302 CD320 CD33 CD38 CD46 CD55 CD68 CDK2AP1 CDK4 CDR2L CEBPE CENPC CEP89 CFAP99 CHADL CHMP1A CHMP4C CHRNE CHST4 CILK1 CITED2 CKAP5 CKB CLU CMTR2 CNPY2 COA8 COG2 COL18A1 COL19A1 COMT COPA COQ10A CORO6 CPA3 CPEB1 CRHR1 CRIP2 CRIPT CS CSGALNACT1 CSNK1G2 CYP4F2 CYSTM1 D2HGDH DACT3 DAP3 DBF4 DCAF16 DCAF8 DDI2 DDX19A DEDD DFFA DGAT1 DIRAS3 DLST DNAAF8 DNAH9 DNAI2 DNAJC16 DNM2 DNPH1 DOC2A DPEP1 DPP4 DPYD DRC11 DRC3 DRG2 DSCAM DSEL DUSP12 DUSP23 DYDC1 DYDC2 DYNC1LI2 DYRK3 ECE1 ECE2 EED EFNB2 EIF4EBP3 ELL EP300 EPB41 EPOP ERV3-1 ESPL1 ESR2 ETFDH EXOG EYS FAAP24 FAF1 FAIM FAM171A2 FAM53C FBLN7 FBXL16 FBXL19 FBXO10 FBXO33 FCER1G FCF1 FCGR2A FCGRT FCHO1 FCRL3 FCRLA FEN1 FGF21 FHIP1A FHIP2A FIBIN FIMP1 FKBP1A FLT3LG FMNL1 FMNL3 FNIP2 FRK FUS FUT1 FUT2 G6PC1 GAB1 GABRA1 GABRB1 GDPD3 GEMIN2 GFPT2 GID4 GIMAP1-GIMAP5 GIMAP4 GIMAP5 GIN1 GIT1 GLO1 GMIP GNGT2 GNPNAT1 GOLGA6B GON4L GOSR2 GP1BA GPATCH8 GPHN GPR139 GPT2 GRHPR GRINA H1-8 HAMP HARS1 HARS2 HBEGF HCAR2 HCAR3 HDGF HESX1 HFM1 HGFAC HIKESHI HIP1R HIRIP3 HLX HMGA1 HMGA2 HNRNPA1 HOXA1 HPGDS HS2ST1 HS6ST1 HSD3B7 HSPA2 HSPH1 HYDIN ICA1L IFNA1 IFNA10 IFNA5 IFNAR2 IFT122 IHO1 IK IL17RD IL23A IL34 IL4R ILDR1 IMP4 IMPA1 IMPDH2 INCA1 INO80E INSIG1 IP6K2 IQCB1 IST1 ITFG1 ITGA2B ITGBL1 IZUMO1 JAZF1 JMJD6 JMJD7-PLA2G4B JPT1 KANSL1 KCNH2 KCNK16 KCTD13 KCTD2 KDM3B KIF1C KIF21B KIF2A KLC1 KLF15 KLF6 KLHDC8B KLHL17 KMT5A KPNA2 KPNB1 L3MBTL2 LAMB2 LARGE2 LCN2 LCORL LDLR LGALS7 LIMS1 LIPM LMAN1L LMAN2 LNPEP LONRF1 LONRF2 LPO LPP LRRC37A LRRC37A2 LRRC55 LSR LZTR1 MAD1L1 MALT1 MAMSTR MAP1S MAP2K6 MAP3K12 MAP3K14 MAP3K19 MAPK9 MAPKAPK2 MAPRE2 MAPT MARCHF7 MARF1 MARK3 MARVELD3 MAT1A MBD4 MCC MCRIP2 MCRS1 ME1 MED24 MED27 MEF2C MESP1 MESP2 MEX3C MEX3D MFSD2A MGA MGAT1 MGAT4A MGRN1 MICOS10 MINAR2 MINK1 MPG MPHOSPH9 MRO MRPS15 MRPS23 MTRFR MVB12B MXRA7 MYCL MYG1 MYO1C MYO5A MYOM3 NABP2 NAE1 NAV1 NBEAL1 NCAPG NCK1 NCOA2 NCSTN NDST2 NDUFA2 NDUFA7 NEDD9 NEGR1 NEK6 NETO2 NFIA NLGN2 NME8 NMS NOC2L NPAS1 NPAT NPEPPS NR2E1 NSRP1 NTM NTRK1 NXF1 OAS1 OGFOD1 ONECUT3 OR13G1 OR2A1 OR2AE1 OR2AK2 OR2L8 OSBPL11 OSCP1 OSMR PAFAH1B2 PAN2 PARP10 PCDHA1 PCDHA2 PCDHA3 PCDHA4 PCDHA5 PCDHA7 PCDHA8 PDE4B PER2 PFDN1 PFDN2 PFKFB4 PGRMC2 PHB1 PHF21A PHLPP2 PHOSPHO1 PICALM PIK3CB PITPNC1 PITPNM2 PLA2G4B PLCB2 PLD2 PLEKHA1 PLEKHM1 PLEKHM2 PLEKHN1 POFUT1 POLR2E PPL PPM1M PPP4C PRCC PRKAR2A PRKD3 PROX2 PRPF40B PRR13 PRRT2 PRSS1 PRSS53 PSKH2 PSMC6 PSMD3 PTBP3 PTGFR PTPN12 PTPN18 PYDC1 QRICH1 QTRT2 RABEP1 RABGEF1 RAD51 RAD54L2 RANGAP1 RARRES1 RASA2 RASGEF1C RASIP1 RASSF8 RBBP4 RBM12B RBMS1 REEP2 REPS1 RFWD3 RGS12 RHO RHOT1 RHOT2 RHOV RILPL2 RIMS3 RIN3 RNF216 RNF26 RNPS1 ROGDI RPL13A RPP14 RPS11 RPS6KA1 RPS6KL1 RPS9 RPUSD2 RTN4 RTN4RL2 RTP4 RUNDC3B SAP18 SBNO1 SCAMP5 SCIMP SCLY SCN2A SCN3A SCO2 SCRT1 SCTR SEC23A SEC24C SELENOF SEPTIN12 SEPTIN3 SERPINA1 SERPINA11 SERPINC1 SERTAD4 SETD1A SETD1B SEZ6L2 SGIP1 SH2D5 SH3GLB1 SHISA4 SHISA7 SHISA9 SIGLEC5 SIGLECL1 SIN3A SLAIN2 SLC15A2 SLC16A5 SLC25A20 SLC25A40 SLC25A52 SLC35G2 SLC38A1 SLC39A5 SLC43A1 SLC44A2 SLC50A1 SLC6A4 SLC75A1 SLC7A10 SMIM20 SMIM22 SMIM29 SMOC1 SMPD3 SMYD2 SNCA SNED1 SNRPC SNTG2 SNUPN SNX15 SNX19 SNX27 SP1 SP7 SPAG4 SPAG7 SPATA12 SPINK7 SPPL2C SPRED2 SPSB2 SREBF1 ST3GAL2 STH STX4 STX6 STYX SUN1 SUZ12 SYNC SYT11 SYT16 SYT8 TAF6L TAFA1 TAGLN TANC2 TAOK2 TAT TBC1D10B TBC1D10C TBKBP1 TBX21 TBX6 TBXA2R TCN1 TEF TERB1 TEX10 TEX22 TEX264 THAP3 TLCD3B TM2D1 TM9SF4 TMBIM6 TMC8 TMCO6 TMEM106B TMEM120B TMEM132E TMEM161A TMEM179B TMEM219 TMEM258 TMEM37 TMEM42 TMEM60 TMEM87B TMOD4 TMPRSS11B TMPRSS6 TNFRSF10D TNKS TOM1L2 TOMM20L TOMM5 TOMM7 TPI1 TRAF3 TRAPPC6B TRIB1 TRIB3 TRIL TRIM58 TRIM62 TRIM72 TRIT1 TRMT61A TRPM4 TRPM7 TRPS1 TSLIG1 TSPAN14 TTC23L TTN TXNRD2 TYMP TYRO3 TYROBP UBASH3B UBE2D3 UBE2E3 UBE2F UBOX5 UBQLN3 UCN2 UFC1 UQCRC1 USF2 USP24 USP5 USP50 USP6 USP8 UTP25 VGLL4 VKORC1 VPS33B VPS54 VPS9D1 VWA5B2 VWDE WDR12 WDR24 WDR55 WDR90 WFDC2 WFDC8 XKR6 XPNPEP3 XRCC3 XYLB XYLT2 YTHDC2 ZBTB37 ZBTB44 ZBTB5 ZC3H7B ZDHHC5 ZFAND6 ZFC3H1 ZFP28 ZFP3 ZFP36L2 ZFP91 ZFYVE28 ZKSCAN1 ZKSCAN7 ZMAT2 ZNF117 ZNF17 ZNF18 ZNF19 ZNF197 ZNF23 ZNF232 ZNF276 ZNF3 ZNF445 ZNF471 ZNF484 ZNF490 ZNF500 ZNF512 ZNF583 ZNF626 ZNF646 ZNF652 ZNF660 ZNF737 ZNF821 ZSWIM8

Column: Table1.XLSX-Table_S16-Supplementary_Table_16_Alzheimer_s_disease_and_frailty_phenotype_shared_genes_reaching_genome-wide_significance_in_the_FCP_analysis
Genes (850): AARS1 ACAD11 ACAT1 ACMSD ACP2 ACTB ACVRL1 ADAM10 ADAM15 ADAM22 ADAMTS4 ADAMTS5 ADGRF4 ADIG AFG1L AGBL2 AGBL3 AGMO AGO4 AHCY AIFM3 AKT1 AKT3 ALDH6A1 ALG6 ALK AMHR2 ANAPC4 ANHX ANK3 ANKHD1 ANKHD1-EIF4EBP3 ANKRD31 ANKRD33B ANKRD52 ANKRD61 ANKS1A AOC1 AP1G1 APBB1 APOA2 APOA5 APOF APPBP2 ARC ARFGAP2 ARFGEF1 ARFIP2 ARHGAP15 ARHGAP26 ARHGAP27 ARIH2 ARL17B ARMC7 ARNT2 ARPC1B ARSJ ASAP2 ASPHD1 ATF2 ATP2A1 ATP5MF-PTCD1 ATP6V1E2 ATP6V1G1 ATXN2L ATXN7L1 AXIN1 B3GNT4 B4GALT3 BAG5 BBLN BBOF1 BBX BCKDK BCL11A BCL7C BET1L BICC1 BLTP3A BNIP3L BTBD18 BTBD19 BUD31 C11orf52 C16orf78 C17orf107 C19orf73 C1QL3 C1QTNF4 C1orf216 C3orf62 C4orf17 C4orf46 C5 C8orf88 CA7 CACNA1E CACNA1G CALB2 CALHM3 CAMKK1 CANX CAPZB CARF CARTPT CAVIN1 CBX3 CBY1 CCDC13 CCDC169 CCDC18 CCDC181 CCDC3 CCDC83 CCNB2 CCNT1 CCNT2 CD164 CD19 CD320 CD33 CDC37L1 CDK19 CDK2AP1 CELF1 CENPL CEP112 CEP120 CEP295 CFAP73 CFAP99 CHADL CHMP1A CHRNE CHST10 CIAO2A CIITA CIMAP2 CISD1 CKAP5 CKB CLDN17 CLEC16A CLIP1 CLVS2 CNPY2 COA8 COMT COQ10A CORO1A COX5A COX8A CPNE3 CPS1 CPSF6 CRAT CREB3L3 CREM CRHR1 CS CSNK1D CSNK1G2 CSNK1G3 CSPP1 CSTPP1 CTNND1 CUL2 CYP11A1 CYP4F2 CYREN DARS1 DBF4 DCAF16 DCLK2 DDB2 DDX17 DDX19A DDX19B DDX54 DECR2 DEDD DEFB131A DENND5B DEXI DGLUCY DHH DHODH DHPS DHRS3 DHRS9 DHX34 DIABLO DMAC2L DMC1 DNAH9 DNASE1 DNM2 DNTT DOC2A DPEP1 DPP4 DPYD DR1 DRC10 DSCAM DUS3L DYNC1LI2 ECE1 EEA1 EED EFL1 EFNB2 EIF2AK1 EIF2B1 EIF2B3 EIF4E2 EIF4G3 EIF5A ELOC EML5 ENTPD3 ENTPD6 ENTREP2 EP300 EPB41L2 EPHA1 EPPIN EPPIN-WFDC6 ERICH6B ETFA ETFDH EXD3 EXPH5 EYS FABP9 FAF1 FAM171A2 FAM174C FAM180B FAM187B FAM193A FAM219B FAM227A FAM89A FBXL16 FBXL19 FBXL7 FBXO10 FBXO25 FBXO33 FBXO36 FBXO38 FCER1G FCGR2A FCRLA FCSK FEM1C FERMT3 FGF14 FGF2 FGFRL1 FIBP FLRT1 FLRT2 FLT3LG FLVCR2 FMN1 FMNL3 FNBP4 FNIP2 FOXP1 FPGT-TNNI3K FPR1 FSCN2 FSCN3 FST FUS GAB1 GABRA1 GABRB1 GEMIN2 GFER GLRX5 GMIP GNRH2 GNS GPHN GPR139 GPR75 GPR87 GPRC5B GRAMD1B GRINA GTPBP1 HAMP HAVCR1 HBEGF HBZ HELB HFM1 HGFAC HIKESHI HIP1R HMGA2 HNRNPD HNRNPH3 HP HP1BP3 HPR HS3ST5 HSD17B11 HSD17B13 HSD3B7 HSF5 HSPA4 HYKK ICA1L ICOSLG IDUA IER5L IFIT1 IFITM5 IFNA17 IFNA2 IFNL4 IGF2BP3 IGSF10 IHO1 IL17RD IL23A ILF3 ILRUN IMPA1 IMPDH2 INO80 INO80E IP6K2 IPMK IPO7 IQCB1 IQCE ISL2 ITGA1 ITGA2B ITGAE ITGAX ITGB3BP ITGBL1 JMJD1C JOSD1 JSRP1 KANSL1 KANSL2 KAT8 KBTBD4 KCNA7 KCNH2 KCNH6 KCNJ13 KCTD13 KCTD2 KCTD7 KIAA1549L KIF17 KLC1 KLHDC8B KLHDC9 KLHL17 KLHL2 KLHL20 KLHL29 KMT5A KNTC1 KPNA2 KPNA7 KPNB1 KRT1 L3MBTL2 LAMB2 LARGE2 LAT LCN2 LCORL LEFTY2 LGSN LILRB4 LIN52 LIN7C LIPC LMAN1L LONRF1 LONRF2 LPP LRCH4 LRRC37A LRRC43 LRRC55 LRRC58 LSR LTC4S LUC7L3 MACROD1 MAD1L1 MADD MAML1 MAP2K4 MAP3K19 MAP4K4 MAPK8IP1 MAPT MARK2 MARK3 MARVELD3 MBNL1 MC1R MCC MCL1 MCRIP2 MCRS1 MED12L MED17 MED27 MEIKIN METTL25B MEX3C MEX3D MFSD11 MFSD2B MGAT5 MICOS10 MINDY2 MINK1 MIXL1 MKLN1 MLNR MPDU1 MPG MPI MPZ MRNIP MS4A3 MSRA MTCH2 MTMR4 MTSS2 MTTP MYBL1 MYBPC3 MYO1C MYT1L NAA11 NAA40 NAE1 NAPA NBEAL1 NBPF3 NCAPG NCK1 NDST2 NDST3 NDUFA7 NDUFB7 NDUFS2 NDUFS3 NECAB1 NEGR1 NEU2 NEURL1 NFATC2IP NFYC NGEF NIT1 NKTR NKX2-2 NLRP8 NMUR1 NOB1 NOL10 NOXO1 NPAS3 NPEPPS NPY NR1I3 NR2E1 NSF NTM NTNG1 NUP160 NUP88 NXPH1 NYAP1 NYAP2 OCM OGA OLFM3 OOSP2 OPALIN OR1S1 OR4B1 OR4C13 OR5B12 OR9Q1 OR9Q2 OSCAR OTP OTUB1 P2RY12 P4HTM PAN2 PAPLN PARP10 PAX4 PDE4B PDPR PEAK3 PELO PEPD PEX16 PEX3 PFDN2 PGAP3 PGM2L1 PGPEP1 PHB1 PHF21A PHF3 PHLPP2 PHYHIP PICALM PIGL PIGN PILRA PIP4K2A PIP4P2 PIWIL2 PKD1L3 PLCG2 PLEC PLEKHA6 PLEKHG7 PLEKHH3 PLEKHM1 PLEKHS1 PLPPR5 PLTP PML PNPLA5 POFUT4 POLR3D PPIL2 PPM1E PPM1K PPOX PPP1R16B PPP1R42 PPT1 PRCC PREB PRKAR2A PRODH2 PRPF40B PRR11 PRRT2 PRSS12 PRSS36 PRSS53 PSEN1 PSMB7 PSMC3 PTBP3 PTCD1 PTPA PTPMT1 PTPN9 PTPRC PYDC1 QARS1 QRFPR QRICH1 RAB38 RAB3IL1 RAB7A RABEP1 RABGEF1 RAD51C RAMP2 RANGAP1 RAPGEF2 RAPGEF6 RAPSN RARB RARRES1 RASAL1 RASGRP1 RBM25 RCOR2 REPS1 RFTN1 RGS12 RGS16 RHBDF1 RHEX RHOT2 RIC8A RIMS3 RITA1 RLF RMDN1 RNF111 RNF114 RNF216 RNF26 RNF4 RNF43 RPL13A RPL14 RPL26L1 RPS11 RPS6 RPS6KA1 RPS6KA5 RPS6KL1 RSRC2 RTN4R RTN4RL2 RUFY2 RUNDC3B SAA1 SAC3D1 SALL4 SAXO2 SCAMP2 SCAMP5 SCAPER SCN2A SCN4A SEC23A SEC24C SEC24D SEMA4D SEPTIN4 SERPINA1 SETD1A SETD1B SEZ6L2 SGIP1 SGSM2 SH2B1 SH2D5 SH2D7 SH3RF2 SIGLEC11 SIGLEC9 SIGLECL1 SIN3A SKA2 SLC12A6 SLC15A2 SLC16A5 SLC16A9 SLC22A11 SLC25A20 SLC25A40 SLC29A3 SLC2A2 SLC35G1 SLC35G2 SLC39A13 SLC39A5 SLC43A1 SLC45A1 SLC45A3 SLC4A9 SLC75A1 SLC8B1 SLF2 SMIM19 SMURF1 SNAI1 SNCA SNRPC SNUPN SNX1 SNX32 SP1 SPAG9 SPATA33 SPI1 SPINK7 SPINK9 SPNS1 SPON2 SPPL2C SQSTM1 SRA1 SSTR4 ST3GAL2 STAT2 STH STIP1 STK35 STRA6 STRN4 STUB1 STX1B STX4 STX6 SULT1C3 SUN2 SUN5 SYT17 TAF13 TAF1D TAF6L TAMALIN TANC2 TAOK2 TARDBP TAS2R14 TAS2R50 TBC1D10B TBKBP1 TBL3 TBX21 TCIRG1 TCTN2 TEAD1 TEF TERB1 TESMIN TET2 TEX14 TEX264 TFAP2E THEM5 THY1 TICAM2 TIMM10B TIMM22 TLE4 TLL2 TMBIM6 TMCO6 TMED7 TMED7-TICAM2 TMEM106B TMEM140 TMEM161A TMEM163 TMEM219 TMEM225B TMEM26 TMEM37 TMEM79 TNFSF13 TNKS TNNI3K TNP2 TOMM22 TOMM40L TOMM5 TOMM7 TPCN1 TRA2A TRAF3IP3 TRAPPC6B TREML4 TRIM3 TRIM37 TRIM66 TRIM72 TRIP12 TRMT10A TRMT61A TRPM7 TRPS1 TRRAP TSACC TSPO2 TSPOAP1 TTC22 TTC23L TTC8 TXNRD2 UBE2D3 UBOX5 UBXN10 UFC1 UGP2 ULK3 USF2 USP10 USP19 USP50 USP6NL USP8 VAC14 VKORC1 VPS13D VPS33A VPS33B WDR12 WDR24 WDR6 WDR90 WFDC8 WFIKKN1 WNT10A WNT3 WWOX XKR4 XKR6 XRCC3 YPEL5 YTHDC2 ZBTB42 ZC3H7B ZCCHC8 ZCWPW1 ZEB2 ZFC3H1 ZFP28 ZFYVE28 ZKSCAN5 ZNF18 ZNF23 ZNF232 ZNF324 ZNF331 ZNF431 ZNF446 ZNF471 ZNF473 ZNF490 ZNF521 ZNF526 ZNF541 ZNF564 ZNF598 ZNF626 ZNF646 ZNF652 ZNF655 ZNF667 ZNF737 ZNF789 ZNF799 ZSCAN2 ZSWIM8 ZYX
